Paper: PMC11955564
Gene lists read by software from the paper's tables and supplementary files (Rummagene). Names were converted to human gene symbols, whatever the organism studied; row order is not kept.

Column: 41514_2025_215_MOESM3_ESM.xlsx-Fig_5c-Unnamed_2
Genes (23): GLUD1 PMPCA PRKAR2A ANKRD17 STXBP1 TUFM CKB MYH7 ATAT1 GAPDH GCK ALDOC MDH2 SVIL NDUFA2 DLAT NDUFS6 ALDH4A1 RUFY2 TTN MYL6B PDLIM7 LDB3
